Paper: PMC12509349
Source: Rummagene, which extracts columns of genes from supplementary tables. Genes are given as human symbols even where the study used another organism, and not in the table's order.

Column: 13059_2025_3789_MOESM2_ESM.xlsx-Table_S10-Table_S10_The_primers_used_for_relative_real-time_PCR
Genes (7): SLC9A1 CLDN1 CLDN7 CLDN4 TJP1 SLC9A2 OCLN
